Gene lists read by software from the paper's tables and supplementary files (Rummagene). Names were converted to human gene symbols, whatever the organism studied; row order is not kept.

Genes (5): EPS15 EPS15L1 GTF3A LGALS3 RTN3
Column: 41392_2026_3026_MOESM2_ESM.xlsx-b-Unnamed_20

Paper: PMC13752331
